Paper: PMC9627207
Source: Rummagene, which extracts columns of genes from supplementary tables. Genes are given as human symbols even where the study used another organism, and not in the table's order.

Column: DataSheet_6.xlsx-figure_5B-Unnamed_0
Caption: Click here for additional data file
Genes (6): FAS CCL2 MRC1 CCL3 NOS2 ARG2
